Paper: PMC11351882
Gene lists read by software from the paper's tables and supplementary files (Rummagene). Names were converted to human gene symbols, whatever the organism studied; row order is not kept.

Column: biology-13-00577.nxml-Table_1-Key_TF
Genes (19): AR, ATM, DNMT1, E2F1, ETS1, EZH2, HDAC1, HIF1A, JUN, MYC, MYCN, NFKB1, PPARG, SMAD3, SP1, SP3, STAT3, TP53, VDR

Column: biology-13-00577.nxml-Table_2-Key_TF
Genes (9): BRCA1, CREB1, E2F1, EP300, JUND, MYC, NFKB1, RELA, SP1
